Paper: PMC11604766
Source: Rummagene, which extracts columns of genes from supplementary tables. Genes are given as human symbols even where the study used another organism, and not in the table's order.

Column: 11011_2024_1434_MOESM1_ESM.docx-0-Gene
Genes (17): CPS1, SLC25A22, MT1M, OTC, GLUD1, MT1F, SLC38A3, MT2A, ASL, NAGS, SLC38A2, MT1H, MT1G, MT1E, ARG1, ASS1, GLS2
